Gene lists read by software from the paper's tables and supplementary files (Rummagene). Names were converted to human gene symbols, whatever the organism studied; row order is not kept.

Genes (8): BAX BCL2L1 BID BRCA2 CHEK2 MDM2 RAD52 TP53BP1
Column: 41065_2025_Article_496.nxml-Table_1-Interacting_partner

Paper: PMC12255106
